Source: Rummagene, which extracts columns of genes from supplementary tables. Genes are given as human symbols even where the study used another organism, and not in the table's order.

Genes (8): CASP10, CASP8, FADD, RIPK1, TRADD, TRAF2, TRAF3, TRAF6
Column: fimmu-14-1198211.pdf-3-ABBREVIATION

Paper: PMC10300353
